Gene lists read by software from the paper's tables and supplementary files (Rummagene). Names were converted to human gene symbols, whatever the organism studied; row order is not kept.

Genes (15): VEGFA IL10 RECQL5 IL6 APEX1 ERCC3 PRKCG CTLA4 TP53 GRM4 XRCC1 ERCC1 ERCC2 MTAP CXCL8
Column: DataSheet_1.doc-1-Gene_name
Caption: The quality of included studies was assessed based on the Newcastle Ottawa Scale (NOS; **Supplementary Table S1**)  Click here for additional data file

Genes (16): IL10 TP53 ERCC1 ERCC3 APEX1 CXCL8 ERCC2 PRKCG VEGFA MTAP XRCC3 RECQL5 IL6 XRCC1 GRM4 CTLA4
Column: DataSheet_1.doc-2-Gene
Caption: The quality of included studies was assessed based on the Newcastle Ottawa Scale (NOS; **Supplementary Table S1**)  Click here for additional data file

Paper: PMC9291280
